Paper: PMC8102471
Gene lists read by software from the paper's tables and supplementary files (Rummagene). Names were converted to human gene symbols, whatever the organism studied; row order is not kept.

Column: 12276_2021_Article_600.nxml--Interactors
Caption: VPS34 via the RUN domain, UVRAG and Beclin 1 via the coiled-coil domain (CCD), p**2**  Rubicon-interacting proteinsVPS34UVRAGBeclin 1p22phox14–3–3βCARD9Rab7NEMO
Genes (5): UVRAG, IKBKG, PIK3C3, CARD9, CYBA
